Gene lists read by software from the paper's tables and supplementary files (Rummagene). Names were converted to human gene symbols, whatever the organism studied; row order is not kept.

Genes (348): GRM7 CSNK1D GPX2 NR3C1 RIMS1 GSK3B SLC1A2 NPAS4 CAMK2D TACR3 PLAT PYY KSR2 IDO2 CCL24 STX1A EGR1 SMAD4 HTR3A IFNGR1 CAMK2G PRKACB KCNAB1 DRD2 NF1 PTPA CLOCK GPX5 NFE2L2 VEGFA CREB1 ATP1A3 DPP6 GRIA2 MMP9 GRIN2A VDR SOD1 YAP1 CRHR1 CASP3 RPTOR NPSR1 FGF2 FGFR1 TYK2 RPS6KB2 EEF2 WNT4 HCRT IL2 HTR7 ADRB3 BECN1 BID IFNGR2 CAMK2B FGF1 POMC PVALB OPRM1 IL1RN C4B TNFRSF1B TPH2 MEF2C KCNK1 SLC6A1 TENM4 HCRTR2 GRIA1 GNG7 OPRD1 HMGB1 GRIN3B NFKB1 CAMK2N1 PLCB4 SLC6A2 PRKCG TSC2 GPX7 LEP LCN2 PRKCA FOXP2 MAPK1 CXCL10 GPX6 SIRT1 AVPR1B PRKN NFKB2 GRIK5 GABRA6 THRB CSNK1E CADM1 IL6 MTOR FKBP5 LAMA1 HDAC4 ADCY8 LGALS3 CDKN1A SOD3 CAMK2A RPS6KB1 MECP2 ADRA2B SMAD7 CRP GRM3 NGFR ADGRL3 GABRA4 HTR4 VAMP2 NPS TSC1 AVP CXCL8 CCND1 SHC1 TDO2 SNAP25 IGF1 GPX3 MAPK3 GRIN2B NPY2R IL5 GAL OPRK1 GRIN2C GLUL NPY IL13 ATP1A2 HTR2C ADRA1D CCL27 DNMT3A PAH SLC9A9 ANK3 APLN CRH DRD1 DBI NUCB2 PHLPP1 DLK1 HTR5A MAOA FOS NCAM1 NDUFS7 DRD5 IL12A IL10 PRKACA HDC SLC1A3 TAC1 IGFBP2 PPARGC1A TPH1 GCG CAMK4 TGFBR2 APOE NEGR1 GRM2 AGRP COMT EEF2K ASMT FTH1 BAG1 UCN2 GSK3A STAT6 HTR2B LTA CRHR2 IL4 MMP2 GIT1 GABRA1 GLO1 TLR4 TACR1 ULK4 GABRA2 KDR PER2 IL16 CREB5 C5 GPER1 CHAT GLP1R CRY2 TIMP2 IL2RB TAAR1 GABBR1 TACR2 KCNJ6 RGS2 PRKCE GRIA4 TET1 HTR1A CAT PER1 CNTFR NTF3 CRY1 ADRB2 AVPR1A HCRTR1 GFAP GRIN2D GRIA3 TLR2 BCL2 PRKACG TGFBR1 CCL2 ADRB1 FTL IDO1 NPAS2 BMAL1 RC3H1 GRIK4 GPX4 CACNA1C PRKCH CREB3 HDAC6 MAPK11 KRAS S100B CDK5RAP2 DBH BDNF DRD3 GRIN1 TAC3 NOS1 TNF CNTNAP2 UCN AKT2 NCAN ADRA2A AKT1 CCK IRS2 GRIK2 NGF IL17A ROCK1 MLST8 NLGN4X GABRA3 MAOB DNMT1 AKT3 TNFRSF1A PER3 ADRA1A RPS6KA3 GSR GAD1 FLT1 SLITRK1 PLCG1 IFNG GH1 IL1A OPRL1 SLC18A2 AIF1 SYNE1 CDH13 GAD2 SOD2 NTRK2 POU4F1 HSPD1 GRIK1 ADRA2C GNG4 GRM5 IL2RA NOS2 CREM PNKD IL12B MMP7 UCN3 SLC6A3 HTR3B DRD4 ROCK2 PTN DMD CCL5 NR4A2 DEPTOR TH HTR2A GRIN3A SYNGAP1 GPX1 GABRA5 S100A10 GABBR2 CNR1 CHRM2 MC4R SPX GRIK3 FLOT1 PON1 SMAD2 KISS1 GRM1 HDAC8 HRH1 PTGS2 PLCG2 STAT1 IL1B SLC6A4 PENK ERBB4 NR3C2 ADRA1B GRM8 HTR1B GDNF CCL11
Column: Data_Sheet_2.xlsx-A-Unnamed_2
Caption: We only included proteins for which a functional role on the disease was reported (**Supplementary Table A**)  Click here for additional data file

Genes (10): MAOA MAPK3 MAOB SLC6A3 TAAR1 NET1 NTRK2 BDNF CREB1 SLC6A4
Column: Data_Sheet_2.xlsx-C-Unnamed_1; Data_Sheet_2.xlsx-C-Unnamed_3
Caption: We only included proteins for which a functional role on the disease was reported (**Supplementary Table A**)  Click here for additional data file

Genes (22): IFNG IL1B JUN IL6 IFNGR2 VAMP2 BDNF MAOA CREB1 MAOB NFKB1 SLC6A3 MAPK3 IRF1 SLC6A4 NOS2 MTOR TNF NET1 IFNGR1 STX1A TAAR1
Column: Data_Sheet_2.xlsx-D-Unnamed_1; Data_Sheet_2.xlsx-D-Unnamed_3
Caption: We only included proteins for which a functional role on the disease was reported (**Supplementary Table A**)  Click here for additional data file

Genes (7): SLC6A4 TAAR1 MAOA SLC6A2 MAOB SLC18A2 SLC6A3
Column: fnins-17-1118253.pdf-0-Gene_name

Genes (38): RPS6KB1 IL1B IKBKB IFNG NR3C1 NLRP3 IL2 IFNGR2 IL18 RAC1 CRH BDNF PPARGC1A PRKACA IL1A CCL2 CXCL8 IFNGR1 SMAD2 PRKACB MMP2 EEF2K FGF1 NOS2 CRP DRD2 SERPINE1 GSK3B MTOR RPS6KB2 HTR1A CREB1 POMC NFKB1 CRHR1 GSK3A NTRK2 IL6
Column: fnins-17-1118253.pdf-4-Gene_name

Genes (7): STAT1 TNF SOD1 VAMP2 SMAD4 TIMP2 SOD2
Column: fnins-17-1118253.pdf-5-Gene_name

Paper: PMC10347683
